Paper: PMC11619039 (part 1 of 2)
Gene lists read by software from the paper's tables and supplementary files (Rummagene). Names were converted to human gene symbols, whatever the organism studied; row order is not kept.

Column: IRNF_A_2435487_SM2965.xlsx-Supplementary_Table_1-Supplementary_Table_1_RCD-related_marker_genes
Genes (2463): A2M, AARS1, AATF, ABCC1, ABI2, ABL1, ABR, ACAA2, ACACA, ACER2, ACIN1, ACKR3, ACO1, ACSF2, ACSL1, ACSL3, ACSL4, ACSL5, ACSL6, ACTB, ACTG1, ACTN1, ACTN2, ACTN3, ACTN4, ACVR1, ACVR1B, ACVR1C, ADA, ADAM10, ADAM17, ADAM8, ADAMTS20, ADAMTSL4, ADAR, ADARB1, ADCY1, ADCY10, ADCY2, ADCY3, ADCY4, ADCY5, ADCY6, ADCY7, ADCY8, ADCY9, ADCYAP1, ADH1B, ADH5, ADIPOQ, ADIPOR1, ADIPOR2, ADM, ADORA1, ADORA2A, ADRA1A, AEN, AGAP2, AGO4, AGPAT2, AGPAT3, AGT, AGTR1, AGTR2, AHCYL1, AHI1, AHR, AIFM1, AIFM2, AIFM3, AIM2, AIMP1, AIMP2, AIPL1, AKAP1, AKAP12, AKAP13, AKR1B1, AKR1C1, AKR1C2, AKR1C3, AKT1, AKT1S1, AKT2, AKT3, AKTIP, ALB, ALDH1A2, ALDH1A3, ALDH2, ALDH9A1, ALK, ALKBH1, ALKBH7, ALOX12, ALOX12B, ALOX15, ALOX15B, ALOX5, ALOXE3, ALPK2, ALPL, ALX3, ALX4, AMBRA1, AMIGO2, ANGPT1, ANGPT4, ANGPTL4, ANGPTL7, ANKLE2, ANKRD1, ANKRD13C, ANO6, ANP32A, ANP32B, ANP32E, ANXA1, ANXA4, ANXA5, ANXA6, APAF1, APBB1, APC, APEX1, APH1A, APH1B, API5, APIP, APLP1, APOC3, APOE, APOH, APOL1, APP, APPL1, APTX, AQP1, AR, ARAF, AREG, AREL1, ARF4, ARF6, ARG2, ARHGAP1, ARHGAP10, ARHGDIA, ARHGEF1, ARHGEF11, ARHGEF12, ARHGEF16, ARHGEF17, ARHGEF18, ARHGEF19, ARHGEF2, ARHGEF26, ARHGEF3, ARHGEF4, ARHGEF5, ARHGEF6, ARHGEF7, ARHGEF9, ARID5A, ARL6IP1, ARL6IP5, ARMC10, ARMCX5-GPRASP2, ARNT, ARNT2, ARPIN, ARRB1, ARRB2, ARRDC3, ARSA, ARSB, ASAH2, ASCL1, ASIC2, ASNS, ATAD3A, ATCAY, ATF2, ATF3, ATF4, ATF5, ATF6, ATF6B, ATG10, ATG101, ATG12, ATG13, ATG14, ATG16L1, ATG16L2, ATG2A, ATG2B, ATG3, ATG4A, ATG4B, ATG4C, ATG4D, ATG5, ATG7, ATG9A, ATG9B, ATIC, ATM, ATN1, ATOH1, ATP2A1, ATP2A3, ATP5IF1, ATP5MC3, ATP5PO, ATP6V1G2, ATP7A, ATP7B, ATR, AURKA, AURKB, AVEN, AVP, AXIN1, AXL, AZU1, B4GALT1, BABAM2, BACE1, BACH1, BAD, BAG1, BAG3, BAG4, BAG5, BAG6, BAK1, BAP1, BARD1, BARHL1, BAX, BBC3, BCAP29, BCAP31, BCAR1, BCL10, BCL11B, BCL2, BCL2A1, BCL2L1, BCL2L10, BCL2L11, BCL2L12, BCL2L13, BCL2L14, BCL2L15, BCL2L2, BCL3, BCL6, BCL7B, BCL7C, BCLAF1, BDKRB2, BDNF, BECN1, BEX2, BEX3, BFAR, BID, BIK, BIN1, BIRC2, BIRC3, BIRC5, BIRC6, BIRC7, BLCAP, BLID, BLK, BLM, BLOC1S2, BMAL1, BMF, BMI1, BMP2, BMP4, BMP5, BMP6, BMP7, BMPR1B, BMPR2, BMX, BNIP1, BNIP2, BNIP3, BNIP3L, BNIPL, BOK, BRAF, BRAT1, BRCA1, BRCA2, BRD4, BRK1, BRMS1, BRSK2, BSCL2, BST1, BTC, BTG1, BTG2, BTK, BUB1, BUB1B, BUB3, C19orf12, C1D, C1QA, C1QBP, C3, C3AR1, C3orf38, C5AR1, C6orf120, CA9, CAAP1, CACNA1A, CADM1, CALCOCO2, CALHM2, CALR, CAMK1D, CAMK2A, CAMK2D, CAMK4, CAMKK2, CAMP, CANX, CAPG, CAPN1, CAPN10, CAPN13, CAPN2, CAPN3, CAPNS1, CARD10, CARD11, CARD14, CARD16, CARD18, CARD6, CARD8, CARD9, CARS1, CASP1, CASP10, CASP12, CASP14, CASP2, CASP3, CASP4, CASP5, CASP6, CASP7, CASP8, CASP8AP2, CASP9, CASR, CAST, CAT, CAV1, CBL, CBS, CBX4, CBX7, CCAR1, CCAR2, CCDC25, CCK, CCL1, CCL13, CCL19, CCL2, CCL20, CCL21, CCL26, CCL3, CCL4, CCL5, CCL7, CCN1, CCN2, CCNA2, CCND2, CCR2, CCR7, CD14, CD160, CD177, CD2, CD24, CD248, CD27, CD274, CD28, CD36, CD38, CD3E, CD3G, CD40, CD40LG, CD44, CD46, CD5, CD55, CD5L, CD70, CD74, CD9, CD93, CDC34, CDC42, CDC73, CDCA7, CDH5, CDIP1, CDK1, CDK11A, CDK11B, CDK19, CDK4, CDK5, CDK5R1, CDK5RAP3, CDK7, CDKN1A, CDKN1B, CDKN2A, CDKN2B, CDKN2D, CDO1, CEACAM3, CEACAM5, CEACAM6, CEBPA, CEBPB, CEBPG, CECR2, CETP, CFDP1, CFL1, CFLAR, CFTR, CGB3, CGB7, CHAC1, CHCHD10, CHD8, CHEK1, CHEK2, CHI3L1, CHIA, CHM, CHMP2A, CHMP2B, CHMP3, CHMP4A, CHMP4B, CHMP4C, CHMP5, CHMP6, CHMP7, CHP1, CHP2, CHST11, CHUK, CIAPIN1, CIB1, CIDEA, CIDEB, CIDEC, CISD1, CISD2, CIT, CITED1, CITED2, CKAP2, CLC, CLCF1, CLDN7, CLEC4E, CLEC5A, CLEC6A, CLEC7A, CLIP3, CLN3, CLN8, CLPTM1L, CLU, CNR1, CNTF, CNTFR, COA8, COL2A1, COL4A3, COLEC11, COMP, COPS5, CORO1A, CP, CPEB4, CPPED1, CRADD, CREB1, CREB3, CREB3L1, CREB3L2, CREB3L3, CREB3L4, CREB5, CREBBP, CRH, CRIP1, CRIPTO, CRISPLD2, CRKL, CRLF1, CRYAA, CRYAB, CRYBA1, CS, CSF1R, CSF2, CSF2RB, CSF3, CSF3R, CSNK2A1, CSNK2A2, CSRNP1, CSRNP2, CSRNP3, CTF1, CTH, CTLA4, CTNNA1, CTNNB1, CTNNBL1, CTSB, CTSC, CTSD, CTSG, CTSH, CTSL, CTTN, CUL1, CUL2, CUL3, CUL4A, CUL5, CX3CL1, CX3CR1, CXCL1, CXCL10, CXCL12, CXCL2, CXCL8, CXCR1, CXCR2, CXCR3, CXCR4, CYBB, CYCS, CYFIP1, CYFIP2, CYLD, CYP1B1, CYP4F3, DAB2, DAB2IP, DAD1, DAP, DAP3, DAPK1, DAPK2, DAPK3, DAPL1, DAXX, DBH, DBN1, DBT, DCC, DCTN1, DCUN1D3, DDAH2, DDIAS, DDIT3, DDIT4, DDRGK1, DDX20, DDX3X, DDX41, DDX42, DDX47, DDX5, DEDD, DEDD2, DEFA3, DELE1, DEPTOR, DFFA, DFFB, DHCR24, DHODH, DHRS2, DHX9, DIABLO, DICER1, DIDO1, DIO3, DIPK2A, DIRAS3, DKK1, DKKL1, DLAT, DLC1, DLD, DLG5, DLL1, DLL3, DLST, DLX1, DMPK, DNAAF10, DNAJA1, DNAJA3, DNAJB1, DNAJB6, DNAJB9, DNAJC10, DNAJC3, DNAJC5, DNASE1, DNASE1L3, DNASE2, DNASE2B, DNM1L, DNM2, DNMT1, DNMT3A, DOCK1, DOCK8, DPEP1, DPF1, DPF2, DPP4, DPP8, DRAM1, DRAM2, DRAXIN, DRD3, DRD4, DRD5, DSTYK, DUOX1, DUOX2, DUSP1, DUSP6, DUSP9, DUX4, DYNAP, DYNLL1, DYRK2, DYRK3, DYSF, E2F1, E2F2, E2F3, EAF2, EBAG9, ECM1, ECSCR, ECT2, EDA2R, EDAR, EDARADD, EDEM1, EDN1, EDNRB, EEF1A1, EEF1A2, EEF1E1, EEF2, EEF2K, EFEMP1, EFNA1, EGF, EGFR, EGLN1, EGLN2, EGLN3, EGR1, EGR3, EHMT1, EHMT2, EI24, EIF2AK2, EIF2AK3, EIF2AK4, EIF2S1, EIF4E, EIF4E1B, EIF4E2, EIF4EBP1, EIF4G1, EIF5A, ELANE, ELAVL1, ELL3, ELMO1, ELMO2, ELMO3, ELN, EMC2, EMC4, EMD, EN1, EN2, ENDOD1, ENDOG, ENO1, ENO2, ENPP2, ENTPD4, EP300, EPAS1, EPB41L3, EPHA2, EPHA7, EPO, EPOR, EPS8, ERBB2, ERBB3, ERBB4, ERC1, ERCC1, ERCC2, ERCC3, ERCC4, ERCC5, ERCC6, ERCC8, ERN1, ERN2, ERO1A, ERP29, ESPL1, ESR1, ETV6, EVA1A, EVI2B, EXOG, EYA1, EYA2, EYA3, EYA4, F2R, F2RL2, F3, FABP1, FADD, FADS1, FADS2, FAF1, FAIM, FAIM2, FAM162A, FAM32A, FAM3B, FANCD2, FANK1, FAP, FAS, FASLG, FASTK, FASTKD2, FATE1, FBH1, FBN1, FBP1, FBXO10, FBXO11, FBXW7, FCAR, FCGR2B, FCGR3B, FCMR, FDFT1, FDX1, FEM1B, FEN1, FFAR4, FGA, FGB, FGD1, FGD2, FGD3, FGD4, FGF10, FGF20, FGF21, FGF23, FGF4, FGF7, FGF8, FGFR1, FGFR2, FGFR3, FGG, FGL2, FH, FHIT, FHL2, FIGNL1, FIS1, FKBP1A, FKBP1B, FKBP8, FLCN, FLNA, FLNB, FLT1, FLT3, FLT4, FMN2, FN1, FNIP1, FNIP2, FOS, FOSL1, FOXA1, FOXB1, FOXC1, FOXC2, FOXE3, FOXL2, FOXM1, FOXO1, FOXO3, FOXO4, FOXP1, FOXQ1, FPR1, FPR2, FRS2, FRZB, FSTL1, FTH1, FTL, FTMT, FXN, FXR1, FYN, FZD3, FZD5, FZD9, G0S2, G2E3, G3BP1, G6PD, GAA, GABARAP, GABARAPL1, GABARAPL2, GABPB1, GABRA5, GABRB2, GADD45A, GADD45B, GADD45G, GAL, GAPDH, GAS1, GAS2, GAS6, GATA1, GATA2, GATA3, GATA4, GATA6, GBA1, GBE1, GCG, GCH1, GCK, GCLC, GCLM, GCSH, GDF15, GDF5, GDF6, GDNF, GFI1, GFRAL, GGCT, GH1, GHITM, GHR, GHRH, GHRHR, GHRL, GHSR, GIMAP8, GJA1, GJB6, GLI2, GLI3, GLO1, GLRX2, GLS, GLS2, GML, GNA13, GNAI2, GNAI3, GNB1, GNGT1, GNRH1, GOLPH3, GOPC, GOT1, GPAM, GPBAR1, GPER1, GPLD1, GPR65, GPRASP3, GPT2, GPX1, GPX2, GPX4, GRAMD4, GRB2, GREM1, GRIA2, GRID1, GRID2, GRIK2, GRIK5, GRIN2A, GRINA, GRK5, GRM4, GRN, GSDMA, GSDMB, GSDMC, GSDMD, GSDME, GSK3A, GSK3B, GSKIP, GSN, GSR, GSS, GSTA4, GSTP1, GTF2H2, GULP1, GYS1, GZMA, GZMB, GZMH, GZMM, H1-0, H2AX, HAMP, HAND2, HAVCR1, HAX1, HBA1, HCAR2, HCK, HCLS1, HDAC1, HDAC2, HDAC3, HDAC4, HDAC6, HEBP2, HELLS, HERPUD1, HESX1, HEY2, HGF, HGS, HHIP, HIC1, HIF1A, HIF3A, HIGD1A, HIGD2A, HILPDA, HINT1, HINT2, HIP1, HIP1R, HIPK1, HIPK2, HIPK3, HK2, HK3, HLA-G, HMGA2, HMGB1, HMGB2, HMGCR, HMGN5, HMOX1, HNF4A, HNRNPK, HOXA13, HOXA5, HOXB7, HOXC4, HPGD, HPN, HPSE, HRAS, HRG, HRK, HS1BP3, HSBP1, HSD17B11, HSF1, HSP90AA1, HSP90AB1, HSP90B1, HSPA1A, HSPA1B, HSPA5, HSPA8, HSPA9, HSPB1, HSPB6, HSPB8, HSPD1, HTATIP2, HTR2B, HTRA2, HTT, HYAL2, HYOU1, HYPK, IAPP, ICAM1, ID1, ID3, IDH1, IDO1, IER3, IER3IP1, IFI16, IFI27, IFI27L1, IFI27L2, IFI6, IFIT2, IFIT3, IFNA2, IFNB1, IFNG, IFT57, IGBP1, IGF1, IGF1R, IGF2, IGF2R, IGFBP1, IGFBP2, IGFBP3, IHH, IKBKB, IKBKE, IKBKG, IKZF3, IL10, IL12A, IL12B, IL13, IL15, IL17A, IL18, IL19, IL1A, IL1B, IL1R1, IL1RAP, IL1RN, IL2, IL20RA, IL24, IL2RA, IL2RB, IL2RG, IL3, IL31RA, IL33, IL33R, IL36RN, IL3RA, IL4, IL5, IL6, IL6R, IL6ST, IL7, IL7R, ILK, INCA1, ING2, ING3, ING4, ING5, INHBA, INHBB, INPP5D, INS, INSR, IP6K2, IPMK, IRAK1, IRAK2, IRAK3, IRAK4, IREB2, IRF1, IRF2, IRF3, IRF5, IRF7, IRGM, IRS1, IRS2, IRS4, ISCU, ISL1, ITCH, ITGA1, ITGA2, ITGA3, ITGA4, ITGA5, ITGA6, ITGAM, ITGAV, ITGB1, ITGB2, ITGB3BP, ITGB4, ITM2C, ITPK1, ITPKB, ITPR1, ITPRIP, ITSN1, IVNS1ABP, JADE1, JAG2, JAK2, JAK3, JDP2, JMY, JTB, JUN, JUND, KALRN, KANK2, KCNA3, KCNB1, KCNIP3, KCNJ15, KCNMA1, KCNN3, KDM1A, KDM2B, KDR, KEAP1, KIF14, KIF1B, KIF5B, KIFAP3, KITLG, KL, KLF11, KLF2, KLF4, KLHL20, KLHL24, KLLN, KMT2A, KNG1, KPNA1, KPNB1, KRAS, KREMEN1, KRIT1, KRT10, KRT18, KRT20, KRT8, LACRT, LALBA, LAMP1, LAMP2, LAMP3, LAMTOR5, LANCL1, LATS1, LATS2, LCK, LCMT1, LCN2, LCP1, LDHA, LDLR, LEF1, LEP, LEPR, LGALS1, LGALS12, LGALS13, LGALS14, LGALS16, LGALS3, LGALS7B, LGALS9, LGMN, LHX3, LHX4, LIAS, LIG4, LILRB1, LILRB2, LIMS2, LIPT1, LIPT2, LMBR1L, LMNA, LMNB1, LONP1, LOX, LPAR1, LPAR3, LPCAT3, LPIN1, LRP1, LRP2, LRP5, LRP6, LRP8, LRPPRC, LRRK2, LTA, LTBR, LTF, LTK, LURAP1L, LY96, LYN, LYZ, MAD2L1, MADD, MAEA, MAEL, MAFG, MAG, MAGEA3, MAGED1, MAGEH1, MAGI3, MAL, MALT1, MAP1LC3A, MAP1LC3B, MAP1LC3C, MAP1S, MAP2K4, MAP2K5, MAP2K6, MAP2K7, MAP3K10, MAP3K11, MAP3K12, MAP3K14, MAP3K20, MAP3K5, MAP3K7, MAP3K9, MAP4K4, MAPK1, MAPK14, MAPK3, MAPK7, MAPK8, MAPK8IP1, MAPK8IP2, MAPK9, MAPT, MARCHF7, MAX, MAZ, MBTPS2, MCF2, MCF2L, MCL1, MCM2, MCOLN3, MDK, MDM2, MDM4, MECOM, MECP2, MED1, MEF2A, MEF2C, MEF2D, MEGF10, MELK, MERTK, MFF, MFN1, MFN2, MGAM, MGMT, MICAL1, MIEN1, MIF, MINDY3, MIOX, MITF, MKNK2, MLH1, MLKL, MLLT11, MLST8, MME, MMP1, MMP10, MMP12, MMP13, MMP14, MMP2, MMP3, MMP9, MNAT1, MNDA, MNT, MOAP1, MPO, MPV17L, MRE11, MRPL41, MRPS30, MSH2, MSH6, MSRA, MSX1, MT-CO1, MT1E, MT1G, MT3, MTCH1, MTCH2, MTDH, MTF1, MTFP1, MTMR14, MTNR1B, MTOR, MUC1, MUL1, MVK, MX1, MXD1, MXI1, MYB, MYBBP1A, MYBL2, MYC, MYD88, MYDGF, MYH9, MYLK, MYO18A, MYOCD, MZB1, NAA15, NAA16, NAA35, NAA38, NACC2, NAE1, NAF1, NAIF1, NAIP, NAMPT, NANOS3, NAT8, NBN, NBR1, NCF1, NCF2, NCF4, NCK1, NCK2, NCKAP1, NCKAP1L, NCOA1, NCOA4, NCOR2, NCSTN, NDNF, NDRG1, NDUFA11, NDUFA13, NDUFS1, NDUFS3, NEFL, NEK6, NES, NET1, NEURL1, NEUROD1, NF1, NF2, NFATC4, NFE2L1, NFE2L2, NFIL3, NFKB1, NFKB2, NFKBIA, NFS1, NGB, NGEF, NGF, NGFR, NHERF1, NHLH2, NIBAN2, NISCH, NKX2-3, NKX2-5, NKX2-6, NKX3-1, NKX3-2, NLE1, NLRC4, NLRP1, NLRP2, NLRP2B, NLRP3, NLRP6, NLRP7, NLRP9, NME1, NME2, NME3, NME5, NME6, NMNAT1, NMT1, NNMT, NNT, NOA1, NOC2L, NOD1, NOD2, NOG, NOL3, NONO, NOP53, NOS2, NOS3, NOTCH1, NOTCH2, NOX1, NOX3, NOX4, NOX5, NPC1, NPM1, NPY5R, NQO1, NQO2, NR1H4, NR2E1, NR3C1, NR4A2, NRAS, NRBP2, NRG1, NRG2, NRG3, NSG1, NSMAF, NSMF, NTF3, NTF4, NTN1, NTRK1, NTRK2, NTSR1, NUAK2, NUBPL, NUDT1, NUDT2, NUGGC, NUP62, NUPR1, OBSCN, OGG1, OGT, OLFM1, OMA1, OPA1, OPN3, ORAI1, ORMDL3, OSGIN1, OSR1, OTUB1, OXR1, OXSM, OXSR1, P2RX1, P2RX4, P2RX7, P4HB, PA2G4, PACS2, PADI4, PAEP, PAFAH2, PAGE4, PAK1, PAK2, PAK3, PAK4, PAK5, PAK6, PALB2, PANX1, PAPPA, PARK7, PARP1, PARP2, PARVB, PAWR, PAX2, PAX3, PAX7, PAX8, PCBP1, PCBP2, PCGF2, PCID2, PCK1, PCK2, PCMT1, PCNA, PCSK9, PDCD1, PDCD10, PDCD2, PDCD4, PDCD5, PDCD6, PDCD6IP, PDCD7, PDCL3, PDE1A, PDE1B, PDE3A, PDE4B, PDGFB, PDGFRA, PDGFRB, PDHA1, PDHB, PDIA3, PDK1, PDK2, PDK4, PDPK1, PDPN, PDX1, PEA15, PEBP1, PECAM1, PEG10, PEG3, PELI1, PELI3, PELP1, PERP, PEX14, PEX3, PF4, PGAM5, PGD, PHB1, PHB2, PHIP, PHKG2, PHLDA1, PHLDA2, PHLDA3, PHLPP1, PIAS1, PIAS4, PIDD1, PIGF, PIH1D1, PIK3C3, PIK3CA, PIK3CB, PIK3CD, PIK3CG, PIK3R1, PIK3R2, PIK3R3, PIK3R4, PIK3R5, PIM1, PIM2, PIM3, PIN1, PINK1, PIP, PIP5KL1, PITX3, PJVK, PKHD1, PKM, PKN1, PKN2, PLA2G1B, PLA2G3, PLA2G6, PLA2R1, PLAC8, PLAGL1, PLAGL2, PLAU, PLAUR, PLCG1, PLCG2, PLEKHF1, PLEKHG2, PLEKHG5, PLEKHN1, PLEKHO2, PLIN2, PLIN4, PLK1, PLK2, PLK3, PLK5, PLSCR1, PLSCR3, PMAIP1, PML, PNMA1, PNMA2, PNMA3, PNMA5, POLB, POLR2G, POU1F1, POU3F3, POU3F4, POU4F1, POU4F2, POU4F3, PPARA, PPARD, PPARG, PPARGC1A, PPIA, PPID, PPIF, PPM1D, PPM1F, PPP1CA, PPP1R10, PPP1R13B, PPP1R13L, PPP1R15A, PPP2CA, PPP2CB, PPP2R1A, PPP2R1B, PPP2R2B, PPP3CA, PPP3CB, PPP3CC, PPP3R1, PPP3R2, PPT1, PRAME, PRAMEF1, PRAMEF10, PRAMEF11, PRAMEF12, PRAMEF14, PRAMEF15, PRAMEF17, PRAMEF19, PRAMEF2, PRAMEF20, PRAMEF22, PRAMEF25, PRAMEF27, PRAMEF33, PRAMEF4, PRAMEF5, PRAMEF6, PRAMEF7, PRAMEF8, PRAMEF9, PRDM11, PRDM9, PRDX1, PRDX2, PRDX3, PRDX5, PRDX6, PRELID1, PREX1, PRF1, PRKAA1, PRKAA2, PRKAB1, PRKAB2, PRKACA, PRKACB, PRKACG, PRKAG1, PRKAG2, PRKAG3, PRKAR1A, PRKAR1B, PRKAR2A, PRKAR2B, PRKCA, PRKCB, PRKCD, PRKCE, PRKCG, PRKCH, PRKCI, PRKCQ, PRKCZ, PRKD1, PRKDC, PRKN, PRKRA, PRKX, PRLR, PRMT2, PRNP, PROC, PROCR, PRODH, PROK2, PROM2, PRR7, PRTN3, PRUNE2, PSAT1, PSEN1, PSEN2, PSENEN, PSMD10, PSME3, PSMG2, PTAFR, PTCRA, PTEN, PTGES, PTGFR, PTGIS, PTGS2, PTH, PTK2, PTK2B, PTK6, PTMA, PTN, PTPA, PTPMT1, PTPN1, PTPN11, PTPN2, PTPN6, PTPRC, PTPRH, PTPRZ1, PTRH2, PTTG1IP, PUF60, PXT1, PYCARD, PYGL, QARS1, RAB11A, RAB1A, RAB24, RAB33B, RAB5A, RAB7A, RABEP1, RABGGTA, RABGGTB, RAC1, RAC2, RACK1, RAD21, RAF1, RAG1, RALB, RAMP2, RAPGEF2, RAPSN, RARB, RARG, RASA1, RASGRF2, RASSF2, RASSF3, RASSF5, RASSF6, RASSF7, RB1, RB1CC1, RBCK1, RBM10, RBM25, RBM5, RELA, RELB, RELT, REST, RET, RETREG1, RFFL, RFK, RFPL1, RGCC, RGL2, RGN, RGS19, RGS4, RHBDD1, RHEB, RHOB, RHOT1, RHOT2, RICTOR, RIGI, RIPK1, RIPK2, RIPK3, RMDN3, RNF122, RNF130, RNF144B, RNF152, RNF157, RNF183, RNF186, RNF216, RNF34, RNF41, RNPS1, ROBO2, ROCK1, RORA, RPL10, RPL11, RPL26, RPL8, RPN1, RPS27A, RPS27L, RPS3, RPS3A, RPS6, RPS6KA1, RPS6KA2, RPS6KA3, RPS6KA5, RPS6KB1, RPS6KB2, RPS7, RPTOR, RRAGA, RRAGC, RRM2, RRP1B, RRP8, RSL1D1, RTKN, RTKN2, RTL10, RTN3, RTN4, RUBCN, RXFP2, RYBP, RYR2, S100A12, S100A14, S100A8, S100A9, S1PR2, SAP18, SAP30BP, SAR1A, SARM1, SAT1, SAT2, SAV1, SCAF11, SCD, SCG2, SCIN, SCN2A, SCP2, SCRIB, SCRT2, SCX, SDF2L1, SDHC, SELE, SELENOK, SELENOS, SELP, SELPLG, SEMA3A, SEMA4D, SEMA5A, SEMA6A, SENP1, SEPTIN4, SERBP1, SERINC3, SERPINA1, SERPINB13, SERPINB2, SERPINB9, SERPINE1, SESN1, SESN2, SESN3, SET, SETD1B, SETX, SFN, SFPQ, SFRP1, SFRP2, SFRP4, SFRP5, SGK1, SGMS1, SGPL1, SGPP1, SH3GLB1, SH3KBP1, SH3RF1, SH3RF2, SH3RF3, SHARPIN, SHB, SHC1, SHC4, SHF, SHH, SHISA5, SHQ1, SIAH1, SIAH2, SIGLEC14, SIGLEC5, SIGMAR1, SIK1, SIN3A, SIRT1, SIRT2, SIRT4, SIVA1, SIX1, SIX3, SIX4, SKIL, SKP2, SLC11A2, SLC1A1, SLC1A4, SLC1A5, SLC22A4, SLC25A27, SLC25A37, SLC25A4, SLC25A5, SLC25A6, SLC27A4, SLC2A1, SLC2A12, SLC2A14, SLC2A3, SLC2A6, SLC2A8, SLC30A10, SLC31A1, SLC35F6, SLC38A1, SLC39A10, SLC39A14, SLC39A8, SLC3A2, SLC40A1, SLC46A2, SLC5A11, SLC5A8, SLC75A1, SLC7A11, SLC7A5, SLC9A1, SLIT2, SLIT3, SLK, SLTM, SMAD3, SMAD6, SMNDC1, SMO, SMPD1, SNAI1, SNAI2, SNCA, SNCB, SNW1, SNX4, SNX6, SOCS1, SOCS2, SOCS3, SOD1, SOD2, SON, SORT1, SOS1, SOS2, SOX10, SOX4, SOX8, SOX9, SP1, SP100, SPATA2, SPDEF, SPHK1, SPHK2, SPI1, SPIN2B, SPNS1, SPP1, SPRTN, SPRY2, SPTLC1, SQLE, SQSTM1, SRA1, SRC, SRGN, SRPK2, SRPX, SRSF6, SRXN1, SST, SSTR3, ST13, ST3GAL1, STAR, STAT1, STAT3, STAT5A, STAT5B, STEAP3, STIL, STK11, STK17A, STK17B, STK24, STK25, STK26, STK3, STK4, STK40, STMN1, STPG1, STRADB, STX4, STXBP1, STYXL1, SUCNR1, SUDS3, SULF1, SUPT20H, SUPV3L1, SYCE3, SYCP2, SYK, SYNGAP1, SYVN1, TAB1, TAB2, TAF10, TAF6, TAF9, TAF9B, TAOK1, TAOK2, TARDBP, TAX1BP1, TBK1, TBX1, TBX3, TCF3, TCF7L2, TCHP, TCIM, TCIRG1, TCL1A, TCP1, TCTN3, TECPR2, TEK, TERT, TEX11, TF, TFAP2A, TFAP2B, TFAP2C, TFAP2D, TFAP4, TFDP1, TFDP2, TFPT, TFR2, TFRC, TGFB1, TGFB2, TGFB3, TGFBR1, TGFBR2, TGM2, THBS1, THEM4, THOC1, THOC6, THRA, THRB, TIA1, TIAL1, TIAM1, TIAM2, TICAM1, TICAM2, TIGAR, TIMM50, TIMP1, TIMP3, TIPE1, TIPE2, TIPE3, TIRAP, TJP1, TKT, TLE1, TLE5, TLN1, TLR2, TLR3, TLR4, TLR7, TLR8, TLR9, TM2D1, TM9SF1, TMBIM1, TMBIM4, TMBIM6, TMC8, TMEM102, TMEM109, TMEM117, TMEM123, TMEM14A, TMEM161A, TMEM214, TMEM219, TMEM67, TMEM74, TMF1, TMIGD1, TMTC4, TNC, TNF, TNFAIP1, TNFAIP3, TNFAIP8, TNFRSF10A, TNFRSF10B, TNFRSF10C, TNFRSF10D, TNFRSF11A, TNFRSF11B, TNFRSF12A, TNFRSF13C, TNFRSF18, TNFRSF19, TNFRSF1A, TNFRSF1B, TNFRSF21, TNFRSF25, TNFRSF6B, TNFRSF8, TNFRSF9, TNFSF10, TNFSF11, TNFSF12, TNFSF13B, TNFSF14, TNFSF15, TNFSF18, TNFSF9, TNIP2, TNS4, TOMM22, TOMM70, TOP2A, TOPAZ1, TOPORS, TOX3, TP53, TP53AIP1, TP53BP2, TP53I3, TP53INP1, TP53INP2, TP63, TP73, TPD52L1, TPT1, TPX2, TRADD, TRAF1, TRAF2, TRAF3, TRAF3IP2, TRAF4, TRAF5, TRAF6, TRAF7, TRAIP, TRAP1, TREM2, TRIAP1, TRIB3, TRIM2, TRIM24, TRIM25, TRIM32, TRIM35, TRIM39, TRIM69, TRIO, TRPC5, TRPM7, TSC1, TSC2, TSC22D3, TSLP, TSPO, TUBE1, TUSC1, TWIST1, TWIST2, TXNDC12, TXNDC5, TXNIP, TXNRD1, TYRO3, TYROBP, UACA, UBA52, UBAP2, UBB, UBC, UBD, UBE2B, UBE2D3, UBE2K, UBE2M, UBE2O, UBE2V2, UBE2Z, UBE4B, UBQLN1, UCN, UCP2, UFL1, UFM1, ULK1, ULK2, ULK3, UMOD, UNC13B, UNC5A, UNC5B, UNC5C, UNC5D, UNG, URI1, USP10, USP17L1, USP17L10, USP17L11, USP17L12, USP17L13, USP17L15, USP17L17, USP17L18, USP17L19, USP17L2, USP17L20, USP17L21, USP17L22, USP17L24, USP17L3, USP17L4, USP17L5, USP17L7, USP17L8, USP27X, USP28, USP36, USP42, USP47, USP53, UTP11, UVRAG, UXT, VAMP3, VAMP7, VAV1, VAV2, VAV3, VCAM1, VCP, VDAC1, VDAC2, VDAC3, VEGFA, VEGFC, VHL, VIL1, VIP, VLDLR, VMP1, VNN1, VPS35, VSTM2L, VTCN1, WASF2, WASL, WDFY3, WDR35, WDR45, WDR45B, WDR73, WFS1, WIPI1, WIPI2, WNK3, WNT1, WNT10B, WNT11, WNT2, WNT4, WNT5A, WNT7A, WRN, WT1, WWOX, XAF1, XBP1, XIAP, XKR4, XKR5, XKR6, XKR7, XKR8, XKR9, XRCC2, XRCC6, YAP1, YARS1, YBX3, YME1L1, YWHAB, YWHAE, YWHAG, YWHAH, YWHAQ, YWHAZ, YY1AP1, ZAP70, ZBP1, ZBTB16, ZBTB7A, ZC3H12A, ZC3H8, ZC3HC1, ZDHHC16, ZDHHC3, ZEB1, ZFAND6, ZFP36, ZFP36L1, ZFP69B, ZFYVE1, ZMAT3, ZMPSTE24, ZMYND11, ZNF16, ZNF205, ZNF268, ZNF304, ZNF385A, ZNF385B, ZNF419, ZNF420, ZNF443, ZNF622, ZNF830, ZPR1, ZSWIM2
